Source: Rummagene, which extracts columns of genes from supplementary tables. Genes are given as human symbols even where the study used another organism, and not in the table's order.

Genes (17): ARPP21, CACNG2, COMTD1, DDC, DRD5, GABRP, GAD2, GDNF, GRIN1, GRIN2C, GRM3, LAMP5, LMX1A, LRRTM2, NAALAD2, SLC6A2, TH
Column: v1.xml-Table_1-Gene_ID

Genes (9): HDC, HNMT, HRH1, HTR1B, MC3R, MC4R, MTNR1B, NPY5R, VIP
Column: v1.xml-Table_2-Gene_ID

Paper: PMC7582019
